Paper: PMC9100644
Gene lists read by software from the paper's tables and supplementary files (Rummagene). Names were converted to human gene symbols, whatever the organism studied; row order is not kept.

Column: polymers-14-01787.nxml--ID
Caption: 26 and 41 Py-GC/MS variables for acrylics and styrene-acrylics samples, respectively (Table A1 and **Table A2**)  List of all compounds identified in acrylic samples unaged and aged using Py-GC/MS and corresponding abbreviation used in data fusion evaluationAC1AC2AC3AC4AC5AC6AC7AC8AC9AC10AC11AC12AC13
Genes (9): ADCY1, ADCY5, ADCY8, ADCY3, ADCY6, ADCY7, ADCY2, ADCY4, ADCY9
